Source: Rummagene, which extracts columns of genes from supplementary tables. Genes are given as human symbols even where the study used another organism, and not in the table's order.

Genes (10): IL6 IL17A IL23A IL4 IL5 IL22 IL2 IL10 IL13 IL9
Column: Table2.docx-0-pg_ml

Paper: PMC12405367
